Paper: PMC9391397 (part 3 of 10)
Gene lists read by software from the paper's tables and supplementary files (Rummagene). Names were converted to human gene symbols, whatever the organism studied; row order is not kept.

Column: 41536_2022_237_MOESM12_ESM.xlsx-Distale_tubule_collecting_duct-gene
Caption: top marker genes for each cluster (Fig. 2a, b, Supplementary Fig. 2b–d, Supplementary Data **5**)  Supplementary data 5
Genes (615): HMGB1, FXYD2, APOE, SYNE4, NEFM, FZD4, ADAMTS16, HOXD9, RPL14, CHEK1, LSM2, GINS2, KCNJ16, AURKB, HOXD8, RPS15A, RPS4Y1, HIP1R, LMO4, RPL3, ETV4, ATP5PO, TLCD1, FBL, MFHAS1, GDI2, LIMA1, HES6, FAM241B, CSRP2, CCNB2, RTRAF, SNRPD3, CAMK2N1, POLR2H, GPI, LTA4H, HMGA2, RPL17, RPS12, H2AZ1, SLC38A1, WDR54, CCNB1IP1, CDC20, RPS10, CLDN6, EFNA4, RDH11, CCNB1, STMN1, RGL3, NDUFS5, WLS, DHCR7, SNRPF, KIF21A, TRIM2, GALNT11, AP2S1, RACK1, YBX1, FBRSL1, CLDN7, CRACR2B, LIMD2, PPM1G, NAA50, EBPL, GSTM3, BLNK, KCTD1, ARL2, SLC4A4, RPS8, TMPRSS4, LSM5, SNRK, GPR160, VCAN, BZW2, PLCB1, ANXA11, ACSL4, HOXB2, CLIC1, ARHGEF19, GAPDH, MNS1, DUSP6, MEST, ALDH1A1, NT5DC2, CYSTM1, SEPHS2, CA2, PATZ1, NIPSNAP2, KHDRBS3, NET1, AP1S2, PHYH, SERPINE2, KRT19, SESTD1, CA12, METTL9, KLHL13, PTPN3, UBE2C, NASP, SRI, PPIF, PRDX2, SNRPE, MARVELD3, MARCKS, HOXA9, PODXL2, DEPDC1B, BMP3, PPDPF, FMN1, ORC6, MYO10, LAMB1, CENPF, BPGM, NHS, ARL4C, PAICS, RPS14, TMEM213, IER3, HSD17B10, PCNA, HMGA1, CCND1, COA1, ASPH, SCNN1A, MARCKSL1, ITGB3BP, GDF11, SDC4, TUBA1C, PLEKHA1, CYCS, HES1, SERINC2, TMEM123, ACSM3, IRX2, UCHL1, BCL11A, FGD4, GAL3ST1, RPL39, C1orf54, POU3F3, PHGDH, EPS8, PCDH7, KIF12, MT-ND5, TAF1D, UCP2, MDK, PRRG4, LDAF1, ELF3, HOXD3, MT-ATP8, COBLL1, HMGB2, RPS21, CLDN10, IRX1, LRRN1, CCDC25, COX7C, SLC25A29, ANK3, GLYATL1, TMEM52B, PTBP3, RPS15, PEBP1, RPL18A, MTURN, SLC12A1, ITGA2, MITF, LSM4, TGIF1, RPL18, IDH2, PRR15L, GGCT, HOXB4, LAMP5, TSPAN15, ZNF581, KCNJ1, DBI, MIF, SLC25A5, ADGRL2, MT-ND1, CCDC198, COA3, FNBP1L, SMIM14, FAM171A1, CKS2, VOPP1, DMKN, RBMX, GSTP1, DPY30, PRKAB1, MTSS1, APEX1, RPL32, SPP1, FDFT1, LRRC75B, SMARCA4, CRYL1, UGDH, WDR91, RPSA, CYYR1, CLDN4, USP18, WFDC2, RPLP2, LIMCH1, MRPL15, VDAC1, RPL34, MACROH2A2, UBE2S, HOOK1, EPHB3, TRAP1, GLRX, NME4, WWC1, RTN4, EGFL7, ATP6V0A4, PKM, SAT1, FGF8, RAN, SCIN, BARD1, ERG28, FBLN1, RPS2, SNRPD2, ZIC2, H2AX, AP1S1, IDH1, RPLP1, NUDT4, TOP2A, HNRNPAB, KCNJ15, KNOP1, RPL10, IVNS1ABP, SETBP1, SRPK1, CHL1, MDH1, RPS3A, RPL38, ATP1B3, JPT1, HOXA10, MT-ND4, MCM5, SLC25A39, NONO, MAP2K6, NPM3, TFAP2B, COX11, PALM, S100A14, UBAC2, KRT18, CAPG, ALDH2, C1orf210, RIDA, MUC1, MT-ND3, RPS5, RPL24, TFAP2A, DCTPP1, ABLIM1, GNG11, MGLL, CPM, MCM7, HNRNPA1, LYPLA2, PNP, RPS4X, ENO2, HOXB6, RPL7, AP1M2, EIF3K, GLUD1, FASN, SLC27A2, TOM1L1, PRSS8, UBE2N, TFCP2L1, PPIA, CA4, PAX2, LRATD1, COTL1, RPS20, RPL26, EPHA7, ALDH1A2, STARD10, UPP1, CLDN19, COL18A1, ERBB4, CYS1, TMSB15A, PKP4, POLR1H, SH3YL1, IER2, ENC1, CIAO2B, BASP1, MAD2L2, SOX4, SLC2A4RG, RPLP0, SOX11, ACP3, TMEM97, FXYD6, TPI1, ATP1B1, CD24, RPL23, UNCX, CCDC160, STOML2, OCIAD2, SNRPB, ATP5PD, TRAPPC6A, FADS2, SPINT1, PCCA, LAMA1, RPL36, SALL1, GRB14, TSPAN33, GATA3, GOT1, TES, ZBED3, SLC35F2, STX3, FRMD4A, CENPV, MEX3A, RPS3, MRPL11, FAM181B, SEMA4D, RPL6, RPL23A, CYB5A, RPL37A, NICOL1, UQCRB, FDPS, CDH16, SLC20A1, MPC2, TP53I3, FHOD3, ANP32E, SQLE, PCSK1N, MYO6, COX4I1, NEFL, ATP5MC1, RPS11, RAB25, CLU, CLCN5, TUBA1A, KIF5C, HMGCR, TPST1, MT-ND2, BIRC5, CXCR4, TUBB2B, ABHD17C, PAFAH1B3, GPRC5C, SNRPD1, MZT2B, LDHB, CCSER1, TPM3, RPS23, IMPDH2, PTGR1, DKK1, COX5A, SUCLG1, ARHGEF28, DCDC2, PCLAF, HSPG2, TFPI2, CFL1, CRYM, EIF3F, DDAH2, MMP7, NPM1, CEBPD, RBBP8, HMGB3, MT-CO3, RPL28, ARG2, H4C3, RPL19, DEFB1, ENO1, TPGS2, GGH, ZNF385D, DNER, MRPL47, PPP1R14B, CGN, ERICH1, RPL27A, MAL, BSPRY, MYO1B, CDH1, EPCAM, ALPL, ICA1, TYMS, NHP2, DPP4, MECOM, EPHA4, HPN, RPL37, MZT2A, RPS19, LLGL2, NREP, HOXB9, RPL29, ACAT2, ST14, FAM107B, ITM2C, NOVA1, SNX29, PPA1, DUSP9, RPS6, LHX1, TXN, ROGDI, FADS1, PSAT1, UQCRH, HELLS, SLC44A3, CALM1, COL6A1, MCM3, SOX9, IMPA2, AGPAT2, PCDH17, LDHA, RDH10, RPL31, LRRC75A, KRT8, SNRPA, PSMA2, GNAI1, RPS9, SMIM24, CHCHD10, RPS7, RPL8, TK1, EMX2, GDF15, ANXA4, TMEM72, C12orf57, EEF1B2, CARMIL1, C12orf75, RPS18, TOX3, MT-ND4L, RANBP1, HOOK2, ODC1, NME1, CBR1, SPRY1, TMSB10, FLRT3, EIF4A1, PLAGL1, ACYP1, PTTG1, SIM1, AKR1B1, MAD2L1, RPL12, HGD, FGFR4, PRRG2, TRPS1, ADGRG1, RPL9, CLEC18B, ZNF33B, UTRN, SLITRK5, RPS13, CLDN3, RAB3IP, MACROD1, CACNB4, RPL13, DDAH1, CKB, SEMA6A, BCL7A, IRF2BP2, METRN, UBE2T, RPL35, ILF2, HOXB8, LBR, FAR2, RPS24, ESRRG, DNAJA2, PITPNC1, HSPD1, MT-CO1, SSR2, C1QTNF3, SCUBE3, UGT8, PRKAG2, BCHE, HOXB5, UBA52, CTDSPL, SBK1, HNF1B, RPL4, SINHCAF, GPRC5B, PTMA, BTG1, RPL7A, RPL11, VAV3, CENPH, AKIRIN1, GCAT, TKT, MRPL32, CRABP2, SLC25A6, HOXB3, PLEKHJ1, PCSK1, FARP1, SMS, IER5L

Column: 41536_2022_237_MOESM15_ESM.xlsx-Proliferation_G1S-S-gene
Caption: of the mesenchymal cells in our kidney organoids, we performed unsupervised subclustering of the 574**8**  Supplementary data 8
Genes (477): HAUS8, HAUS1, FABP5, RFC2, BAZ1A, SLBP, PSMC3IP, SRSF7, GXYLT1, UBE2C, HPRT1, MRPS6, STAG2, CDC6, PRIM2, DHFR, RIF1, NUDT1, YWHAQ, H1-2, HJURP, NUCLEOLIN, MELK, RFC5, SNRPF, PPM1G, PAXX, COMMD4, RNF168, DBF4, TFDP1, SMC4, DNA2, ZGRF1, PBK, RMI2, CLSPN, ANKRD9, NXT1, SMCHD1, TUBB, TPM3, PKMYT1, MAD2L2, GTSE1, MEA1, CDC45, KNL1, POLD3, RFC3, TUBB6, SPC25, CHEK1, CNTLN, HMGA1, FAM111B, SKA1, PRRX2, EXO1, H1-5, CPAP, FANCD2, UFD1, PRRX1, HMGB3, H2AZ1, GGCT, PGAM1, PCNA, EZH2, MCM10, MTHFD1, IDI1, CCDC14, SNRPD3, TUBA1B, KPNB1, MSH6, BRCA2, SUPT16H, CDC25A, ZNF93, PA2G4, PPIG, CDK1, CENPM, NCAPH2, WEE1, HNRNPR, SNRNP40, ANLN, GAPDH, POLE, PRKDC, SLC25A5, BUB3, PHGDH, FBL, IPO5, CAPG, RAN, MASTL, POLD1, CEP295, CBX3, ESCO2, MMS22L, ERH, ENO1, KIF11, CCDC34, TEDC1, TOP3A, RANBP1, KIF15, ZNF714, SUZ12, TUBB4B, CDK4, RFC4, HNRNPA2B1, BRIX1, ARL2, KIF2C, ZWINT, SPAG5, GINS4, ITGB3BP, TOP2A, NCAPD3, MRE11, ZNF519, SRRT, SMC3, SPC24, RAD51AP1, MIS18A, NUP62, PSMC3, CENPO, ALYREF, GINS2, E2F1, SLC20A1, HAUS6, H2AZ2, POLR3K, TMEM97, FUS, THY1, TMSB15A, SNRPA1, NME4, HAT1, CYB5B, MSH2, RNASEH2B, ICMT, MCM5, NUP50, SAC3D1, RBBP7, SET, PPIF, RTKN2, CMSS1, CSRP2, CTPS1, CCNE1, CENPW, FAM111A, E2F3, SPDL1, CDK2, LMNB1, FIRRM, ATAD2, UBE2T, SSRP1, SUMO3, UQCC2, NUDC, HNRNPAB, NAP1L1, EMP2, PAICS, ACAT2, DNAJC9, CEBPZ, POLA2, MIF, PPIA, PTMA, TPI1, LIG1, PRPS2, TPX2, RRM2, PGP, TK1, PRPF4, RRM1, RPL22L1, PPIH, CDCA7, CTNNAL1, RNASEH2C, WDHD1, CKS1B, CENPX, LRRCC1, YBX1, PTN, NOP56, HILPDA, H3C2, PARP1, RBBP4, TEDC2, BLM, CCDC150, VRK1, KIF20B, DCTPP1, ANP32E, EIF5A, JPT2, BRIP1, EIF4EBP1, RBBP8, LSM5, MT-ND1, PTBP1, SRPK1, FN3KRP, MAD2L1, SRSF2, FANCB, DKK1, TMEM106C, CENPK, MKI67, CKLF, CENPN, NRM, RARRES2, TOPBP1, MCM7, MGME1, SNRPA, CASP8AP2, SNRPB, H2AC20, NASP, FANCG, FOXM1, GLO1, PTGES3, FIGNL1, YWHAH, NUF2, UHRF1, LDHA, SNRPG, CD320, CEP78, CDK5RAP2, DTL, DDX39A, FBXO5, WDR76, KNTC1, H2AC12, PRTFDC1, SAE1, FAM161A, ASF1B, GMNN, DSCC1, DCLRE1C, H4C3, SRSF10, FANCL, GINS1, POLD2, SYNE2, HMGB1, XRCC5, NUSAP1, RPA2, DEK, ANP32B, TYMS, SIVA1, DTYMK, USP1, MZT2A, BARD1, MNS1, GJC1, MACROH2A1, CENPF, DSN1, SNRPD1, NSD2, RALY, H1-3, SGO2, EXOSC9, GMPS, MACROH2A2, MCM4, HSPD1, DUT, CIP2A, ATP1B3, TIMELESS, H1-1, HMGN1, RAD21, RPA3, CMC2, CENPP, SASS6, RAD18, POP7, E2F7, CDCA5, CENPH, MYBL2, NAE1, IFT25, ZWILCH, KIF23, BANF1, PSAT1, ATAD5, CHCHD2, MND1, RNPS1, FANCI, CKAP2L, RPA1, CSE1L, GINS3, KIF22, SNRNP25, SNRPE, GGH, CIT, CCNA2, POLE3, SMC2, BAZ1B, RECQL4, SGO1, HMGB2, RABL6, POGLUT3, HIRIP3, CBX5, POLR2J, CENPV, STMN1, HNRNPD, DIAPH3, MXD3, HNRNPA3, HELLS, MIS18BP1, TACC3, CKS2, FEN1, H2AX, RFC1, CHAF1A, HADH, NME1, ARL6IP6, CYCS, NDUFA6, NCAPH, CDCA7L, HPF1, EIF1AX, RECQL, MCM3, MCM8, CDCA4, H2BC9, PSIP1, PRDX2, AKR1B1, FDPS, NOP58, CCNE2, CARHSP1, NUP107, MAGOHB, SRP9, XRCC2, LSM4, RMI1, TOMM40, NAP1L4, CHAF1B, PXMP2, NCAPG2, TMEM109, OBI1, PCLAF, E2F8, CEP152, EXOSC8, DYNC2I2, PRELID1, IPO9, TUBG1, NDC80, HACD3, SRSF3, NT5DC2, HMGXB4, CDT1, SLF1, MCM6, C21orf58, LSM3, IDH2, UBA2, MESD, CHEK2, KNOP1, H1-4, DNMT1, EEF1B2, NSMCE4A, ANAPC11, KIFC1, RPL39L, SMC1A, DDX11, LMNB2, BCL2L12, UBE2I, PFN1, HNRNPF, HMGN2, BRCA1, NUCKS1, TMPO, ASPM, LRR1, FBLN1, GEN1, KLHL23, RPP30, SHCBP1, FANCA, PKM, BIRC5, MCM2, POC1A, AURKB, COPS3, CENPU, NCAPG, POLQ, SKA3, CEP57, ORC6, SKA2, TIPIN, PLK4, TCF19, H2AC11, PRIM1

Column: 41536_2022_237_MOESM15_ESM.xlsx-Proliferation_G2M-M-gene
Caption: of the mesenchymal cells in our kidney organoids, we performed unsupervised subclustering of the 574**8**  Supplementary data 8
Genes (480): NCAPG2, SPC25, ANP32E, LYPD1, CDK1, CCDC18, FANCD2, H4C3, FANCI, KATNBL1, KPNA2, HMGB2, HDGF, UACA, VBP1, ANAPC15, RAD21, MAZ, ANLN, ITGB3BP, SAE1, MIS18BP1, UBE2S, TMSB15A, MZT1, PSMB6, GAS2L3, SRSF3, HNRNPDL, KIF14, KIF18A, BRD8, MND1, NDE1, DDX39A, H2AZ1, USP1, GEN1, PON2, CKS2, MEX3A, SS18, KIF4A, H2AZ2, HMMR, DEPDC1, KIFC1, KIF2C, CLIC4, SMS, EZH2, HSP90B1, ANP32A, HNRNPR, UBALD2, NCAPH, HNRNPD, PKM, RHEB, TUBA1A, FAM111A, STIP1, MT-CO3, SAPCD2, DBF4B, H1-5, CCDC167, CENPM, CCDC34, TUBA1B, ARID2, MDH1, NONO, EIF4G2, PTTG1, HMGB1, KHDRBS1, CCAR1, HMGN2, C18orf54, YWHAH, PKP4, ZNF93, PLK4, SINHCAF, PLK1, HP1BP3, GRK6, RANBP1, TROAP, SRSF2, HAUS8, USP13, SHCBP1, PTMA, DTYMK, ZNF503, DCAF7, SMC3, FOXC2, CENPO, CCNG2, CENPH, PAX8, RUVBL2, CIT, OIP5, APOLD1, RRM1, BUB1B, SLTM, PSME2, CDK19, HMGN3, TLNRD1, RAD51AP1, NSD2, ALDH7A1, HNRNPA3, AURKB, DIAPH3, HNRNPM, SPC24, PARPBP, FUBP1, ESPL1, CHTF18, MRPL51, AURKA, KNL1, CCNA2, DZIP3, TMUB2, ATP5F1B, REEP4, PRC1, TRA2B, PTGES3, MKI67, SYNCRIP, CTCF, TCP1, BORA, TK1, CENPL, SKA1, DYNC2I2, GTSE1, ILF2, ARHGEF39, IGF2BP3, SRP9, LSM3, PBK, CEP97, TTF2, CDKN3, MAGOHB, HDAC2, HSPA13, ESCO2, CENPC, KMT5A, CEP135, SNRPG, SNRNP40, BANF1, NIPBL, CEP55, KIF11, ANP32B, CENPN, H1-10, SNRPB, RANGAP1, DCTN3, MXD3, HNRNPU, MAD2L2, PCP4, NT5DC2, INCENP, RNF26, RBMX, FBXO5, FOXM1, CIP2A, RCN2, SPDL1, TMPO, SGO1, CENPK, BCAM, CENPF, CDKN2D, TMEM97, SSNA1, C21orf58, MACF1, H2AJ, H1-1, MORF4L2, XPO1, SPRING1, PIMREG, TUBA1C, LCORL, H1-2, YPEL1, H2AX, RAN, UBB, VPS35, EXOSC8, CD24, PSIP1, CCNB1, GLRX5, RNF5, PNRC2, BRCA2, CANT1, FZR1, CDCA5, POC1A, CKAP5, TOP2A, DEK, NUF2, ASXL1, WT1, PGP, KIF18B, KIAA0586, CEP350, COX8A, BUB1, TRAIP, PCM1, BIRC5, CALM2, SACK1D, BUB3, DDAH2, COMMD4, ALDH16A1, ZWINT, PPP1CC, DCP2, MT-ND3, HNRNPA2B1, IKBIP, TMBIM6, LSM5, NEK2, LSM4, PRRX2, NDC80, NMU, HAGH, CDCA8, CEP192, PCNT, LBR, MAB21L2, SPAG5, HMGN1, SYNE2, TEDC1, CKAP2, ECT2, OLFM3, CDC25C, CALM3, RHNO1, ANAPC11, DR1, RAB8A, IFITM1, KIF23, RPA3, HACL2, CDCA4, ECI2, PPP2R3B, PCBP1, FAM133B, PHIP, TYMS, CKAP2L, SDCBP, LDHA, EZR, CYCS, CLDN5, UPF3A, RPL39L, TACC3, KIF5B, RSBN1, RRM2, NFYB, CDK5RAP2, JPT1, CDCA2, CCNB2, NCAPG, EEF1AKMT2, CKS1B, ZMYM1, CNTRL, RACGAP1, NUDCD2, TENT4A, ERH, HMGB3, PTMS, ARL6IP1, NEIL3, FBLN1, KIF15, TRIM69, CDC27, SUN2, QSER1, PTOV1, NDC1, MZT2B, CCDC88A, TUBB6, TPR, SPTBN1, SQLE, EMC9, PIF1, ZNF714, PHGDH, ITGAE, TUBB2A, CDC25B, PLIN3, SKA3, EXOSC6, PHF6, CEP44, SMTN, YWHAQ, IMMP1L, CDCA3, DHPS, TUBB4B, NSMCE4A, RDX, CMC2, CCT5, STMN1, DEPDC1B, CEP70, CBX3, GGH, RUVBL1, ACSL3, BCL2L12, LGALS1, DBF4, KLF6, NCAPD2, SGO2, KIF22, TTK, KNSTRN, PMF1, ZCCHC17, NUP98, CBX5, H2BC9, MGME1, RBM8A, TPX2, CPAP, TBCD, DYNLL1, CBX1, NUDT1, CHEK2, STIL, CEP78, HNRNPH3, TMX4, TWIST1, C2orf69, XRCC6, PSRC1, HNRNPA0, CENPA, TOP1, MELK, PCLAF, TRIM59, LMNB1, G2E3, MAD2L1, PSMA4, CCNG1, PRPSAP1, PHF19, SAP30, SCLT1, HMG20B, FDPS, LMNB2, CCNF, KIF20B, DCXR, RTKN2, HJURP, AAAS, CSE1L, SFPQ, CNIH4, RASSF1, GPSM2, UBE2C, GTF2A2, MIS18A, SCARA3, NUCKS1, IGF2BP1, ASF1B, SUV39H2, CENPU, PSMC3, MARCKS, ARHGAP11A, MYEF2, ODF2, SEPHS1, DLGAP5, LRR1, TUBB, CEP295, GOT1, MAFB, NUP50, FRMD4B, SASS6, SKA2, PPIL1, CCSAP, VDAC3, CCDC77, MPHOSPH9, MTCL2, TPRKB, KRAS, HYLS1, CDKN1B, CENPW, SOX11, PRR11, PPP2R5C, KIF20A, UBE2T, LSM8, PSMD14, FKBP2, IQGAP3, NUSAP1, TIPE1, FAM110A, DAZAP1, ORC6, SMC4, CENPE, CDC20, SMC2, ACTL6A, ASPM, AKIRIN2, LHX1

Column: 41536_2022_237_MOESM15_ESM.xlsx-Fibroblasts_1-gene
Caption: of the mesenchymal cells in our kidney organoids, we performed unsupervised subclustering of the 574**8**  Supplementary data 8
Genes (209): BDNF, ALDH1A2, COL6A3, EIF4A2, NCAM1, RPL23, LTBP4, PELI1, NFIB, SERINC5, TFPI, COL1A1, NTM, MAPT, IFITM2, MLXIP, NES, RPL9, PDLIM1, LAMC3, FARP1, MMP23B, KANK2, FLRT2, P3H2, SULT1E1, DPP6, MATN2, NREP, PDE1A, NID1, MAGI2, TDO2, IFI16, TLN2, GUCY1A1, C7, ATP2B1, IGFBP5, RASL12, NFAT5, CYGB, NEFM, MEIS3, MARCKS, MYH9, PRSS12, ITGA8, PDS5B, ZCCHC24, PTEN, TNFSF15, ACTG1, ALX1, CHCHD10, MYLK, PIK3R1, NKAIN4, PTK7, ALCAM, SYT1, LRRC4C, SYNPO2, CAMK4, PABPC1, SEMA6A, RPL7, JUN, FOXS1, ADD3, CLDN11, PELO, TCF21, PGRMC1, PBX3, IGFBP7, MMP11, DDIT4, CRISPLD2, PLAT, ANTXR2, PDE5A, PCDH9, KLF10, LFNG, ESD, WNT5A, MEIS1, ARLN, DLC1, AGTR1, THY1, EGR1, TXNIP, CDK6, NPM1, COL18A1, MOXD1, IER2, PRICKLE1, NPW, RPL5, DST, RUNX1T1, PKDCC, HNRNPA1, NEFL, ITPRID2, TSHZ2, JUNB, RCN1, CTSC, FNDC5, ZBTB38, ITPRIPL2, GPC3, THBS1, COL6A1, LRRC17, EDNRB, PCDH18, ABCC9, GLIPR2, DES, KLHL13, RBP1, S1PR3, PPFIBP1, ADGRA2, TIMP3, COL4A2, COL4A1, STMN2, LIMA1, LGALS3, DCN, NRP1, COL5A2, NRK, PDGFRA, LDB2, EPSTI1, SESN3, TNC, CNTFR, FJX1, FGF7, CLEC11A, SNCAIP, COL3A1, ZEB2, RERG, ZNF503, ARHGAP29, CAST, EIF4B, MAPK10, IGDCC3, OLFML3, PALLD, FREM1, RRAS, KLF6, BMPR1B, RRBP1, COL16A1, EMILIN1, COL1A2, B2M, ARL4A, CTBP2, CCL2, TGFBI, QPRT, FBLN5, LAPTM4B, ECM1, ROR1, KCNJ8, TPM4, AKAP12, LBH, CPB1, PNRC1, NRP2, NR2F2, SMAD5, FKBP5, TMSB4X, HIC1, BNIP3L, ITGA4, MFAP4, SKIL, EIF3E, EVA1B, TBX2, NAP1L1, CPED1, COL6A2, FST, TPD52L1, LHFPL2, CHODL, DACH1, VCAN, ZFP36L1, EIF3D, HMGA2

Column: 41536_2022_237_MOESM15_ESM.xlsx-Fibroblasts_2-gene
Caption: of the mesenchymal cells in our kidney organoids, we performed unsupervised subclustering of the 574**8**  Supplementary data 8
Genes (214): TNIK, SAT1, TXNIP, MEST, NUPR1, RPS29, RHOU, ADAMTS5, CXCL12, ELAVL2, EMCN, MT-CO1, MFAP4, CDKN1C, EFEMP2, PDLIM7, APP, ALCAM, ITM2B, DLK1, MAP1B, TSHZ2, SAMD11, BEX1, LRRC17, RAP1B, PARM1, ARL6IP5, NRP2, FSTL5, COTL1, TIMP1, TXN, FOXC1, WNT4, OSBPL1A, MMP23B, LOXL1, NRK, PNMA1, MMP11, BST2, ADAMTS16, SLN, NR2F1, FILIP1L, RHOB, PHACTR2, FBN2, PRDM6, ARHGAP5, PBX3, CBLB, ENC1, PSD3, PRKAR2B, LGALS3BP, COL3A1, PLD3, PPP1R15A, COL1A2, PCSK1N, DCN, ONECUT2, NRXN1, EIF4A2, CRYAB, BMPER, DUSP4, WSB1, ACTG2, SLC39A10, MEIS1, RALYL, IGFBP3, GSTT2B, SMS, NCAM1, CNTNAP5, IGSF10, COL5A2, DUSP1, S100A16, HOXB9, RWDD4, GUCY1A1, GNG12, CDH11, MXRA8, FILIP1, MXD4, DDHD1, SNCA, CMTM3, OSBPL9, FNIP2, SST, SPHKAP, FST, PLAGL1, SFRP1, RXFP2, TNC, MEIS2, TRABD2B, FOXP1, CDH2, KHDRBS3, SH3GLB1, OLFM3, SLC35F2, FXYD6, SLIT3, SPARC, IGFBP5, NME3, RBP1, JUNB, ADGRB3, GLIPR1, DESI2, COL1A1, F10, DES, LRRTM3, MSI2, PCDH17, EPHA7, CNN3, PNRC1, CYP27C1, STMN2, CCDC3, GASK1B, CLSTN2, MT-ND3, GPC6, VCAN, JUN, GLIPR2, HLX, HRC, RPRM, SCG2, CACNA2D1, FHL2, ZNF703, COL5A1, CHGB, FTL, FGF7, COL16A1, MGST1, CD276, SH3BGR, OST4, GRID2, SPP1, TSPAN5, CDH9, HSPA1B, MEIS3, FZD7, PLXDC2, NRG1, LUZP2, EGR1, MAML2, BMP3, NLRP1, COL12A1, PRSS35, CSMD3, PKIA, CXXC5, IFI27L2, GATA6, NRG3, SLC5A7, ELMOD1, S100A10, RPL22L1, CREB5, MATN2, ADAM12, SERPINE2, ZEB2, SLC38A2, HSPA1A, DGKB, TNFRSF19, ADAMTS6, MGAT4C, SYT4, IFI16, FOS, RPL23A, TGFBI, LRP1B, FGF13, CLEC11A, NR2F2, NRP1, DSP, MAP3K7, TPM1, FJX1, PLAC1, BMP4, SHISA3, CRMP1, BMERB1, GPC3, HSPA6

Column: 41536_2022_237_MOESM15_ESM.xlsx-Unspecified_mural_cells-gene
Caption: of the mesenchymal cells in our kidney organoids, we performed unsupervised subclustering of the 574**8**  Supplementary data 8
Genes (362): ZEB2, CNTN6, ADAMTS5, TAGLN, STRA6, TPM2, CHPF, COL4A1, ZDHHC14, COL1A2, IFI27L2, TMEM165, SSR1, ADAMTS6, GSTT2B, CHMP2B, SLITRK1, KLF2, FILIP1, FZD7, MMP2, RGS4, SRSF8, ADH1B, CHST9, PTPRD, PPIB, OLFM3, ANXA1, NRK, VCL, ITGAV, MFAP2, PFN2, EFEMP2, ITGA1, EHD2, NAP1L3, TRPM3, F2R, SNX18, MEF2C, STK17A, PLD3, SMARCA1, TCEAL9, PBX3, AKAP12, NAV2, CCN1, BCAR3, NPDC1, APOE, PCDH7, SAT1, IL6ST, GRN, MCAM, HCFC1R1, FRZB, KCNE4, PLAT, SUCNR1, PLOD2, DIPK2A, PLXDC2, FCGRT, SEMA5A, SLCO3A1, FRAS1, PDE3A, LGALS3BP, SLITRK4, RGS10, ITGA4, MRC2, DUSP1, PPP1R12A, BTG1, RALYL, ITM2B, LRRC32, PLBD1, CDKN1C, IGFBP3, PTEN, PLS3, RAB30, MYH10, PIP4P2, ZFP36L2, PDGFRB, LMNA, FSTL1, CD248, CALD1, DUSP2, KDELR3, ANTXR2, MFAP4, FHL2, TGM2, PYGL, LRP10, PLEKHH3, DLC1, KRT8, DGKH, A2M, BAMBI, ROR1, COXFA4L2, GNPTAB, CAVIN3, FIBIN, REEP3, GUCY1B1, BST2, FBXW7, MXRA8, RGS5, ABRACL, ANKRD50, YPEL2, FHL3, SERPINE2, JUNB, IL11RA, CHCHD10, APOC1, PLAGL1, FNIP2, GATA3, BCHE, TIMP1, SLC8A1, SIPA1L2, EMCN, ITGB1, SERPINH1, LRRN1, ADAMTS16, IGFBP5, SELENOP, MT-ND3, CCN2, MPG, DSP, PDGFA, CALR, DMD, TAGLN2, CERCAM, ADGRA2, ARID5B, SDC2, MAML2, KRT18, IFI27L1, SMIM3, CFH, FOS, SGIP1, ELN, SPARC, HES4, TOX3, NOTCH3, PTPRK, FLT1, CHST2, HOPX, FXYD1, LOXL1, INHBA, LINGO1, CST3, TBC1D1, TGFB1, LEFTY2, MOCS2, LHFPL6, SELENOW, MAP4K4, MECOM, LBH, CCPG1, CLEC11A, CRIP1, PDLIM1, RHOC, SLC35F1, ANXA5, TM4SF1, TENT5A, PDLIM5, OST4, ANGPT2, PPP1R14A, STMN2, CCR10, TSC22D4, MYL9, HSPA6, RRAS, CAVIN1, NETO2, SKIL, EGR1, CREG1, ISYNA1, GMDS, RPRM, HIGD1A, PPP1R15A, ENPP2, LDOC1, DSTN, HSPB7, B2M, MGAT4C, GSTK1, NUDT9, COL21A1, PHYHIPL, UNC5B, MT-CO1, FOSB, SEMA5B, GUCY1A1, JUP, HSPA1A, RCSD1, LEPROT, PMEPA1, FOXP1, IER2, CYBRD1, CXCL12, EPHA7, ARPC3, CXXC5, C1QTNF3, MRTFB, FKBP10, C11orf96, MYH11, PPIC, HSPA5, LRRTM3, SLIT3, ANGPTL4, KLHDC8B, BMP5, NR4A1, AMPH, PHACTR2, FOXC1, RBP1, ISOC1, MGP, NPW, SOD3, PLXDC1, MAP1B, DGKB, USP53, ALDH1A1, TXNIP, ZNF804A, ENTPD1, IGSF1, CCND3, TPM1, SLC40A1, GRIA2, MTCH1, PRDM6, FN1, TRIM9, COL4A2, RAP1B, PRSS23, CMTM6, PGM2, VMP1, SFRP1, ACTA2, PLCL1, SULF1, MANF, LTBP4, VASN, IDS, MEIS3, TNFAIP8, PDGFC, MEST, ASPH, PIEZO2, NPC2, FAM110B, COL23A1, WSB1, MAF, EGLN3, OSBPL9, COL5A1, STAC, HSPB1, HSPA1B, CNTN4, RGS7BP, HSP90B1, HES1, SLN, ITGA11, HTRA1, ATP1B2, CNN3, LMO7, ITGA2, TFPI, LGI2, TMEM59, NR2F1, POSTN, PRSS35, ID4, TM7SF2, SPINT2, CD55, LIMS1, SH3GLB1, SLC29A1, GSN, SLC26A7, JMJD1C, COL1A1, NRG1, IRAG1, BGN, EBF1, MMP11, NEO1, PRKAR2B, HRC, MSTN, PPP1R3C, HEYL, EFNB2, FOXS1, APLP2, EGFL6, NRP1, SH3BGR, IGFBP7, TCF4, CSTB, ENG, PTGER4, PLN

Column: 41536_2022_237_MOESM15_ESM.xlsx-Pericytes_mesangial_cells-gene
Caption: of the mesenchymal cells in our kidney organoids, we performed unsupervised subclustering of the 574**8**  Supplementary data 8
Genes (462): TIMP3, CAMK2N1, PDGFA, H3-3B, GNRH1, SELENOP, BRINP3, P2RY1, BSG, CHMP5, MFGE8, SOX4, PMEPA1, FAM162B, SLCO3A1, GNPTAB, PTCHD1, RAB7A, ORAI3, TNS1, RALYL, GDF11, PYGL, IGFBP7, ANGPTL4, RNF207, NRARP, STING1, COL23A1, DLC1, SPTBN1, FRZB, RCSD1, TERF2IP, NOTCH1, ARHGAP42, ERP44, FHL3, PGM2, GJA4, CRTAP, N4BP2L2, TMEM50A, CCR10, PRKCA, ROCK1, LY6E, CMTM6, ESD, SRSF8, TOX3, FLOT1, TUSC3, NT5DC1, HADHB, GCC2, ARPC3, PCDH1, PPFIBP1, TNMD, HSD17B4, PIP4P2, TCF4, PTGER2, CITED1, JUP, RAP1B, SLC27A3, CYGB, KTN1, TCAF1, PLAT, GADD45G, DECR1, ID1, ETS1, GPM6B, PSMB8, ZFP36L1, ENG, CEP85L, KIAA1217, KCNJ8, SERPINI1, CWC15, NFE2L2, TRIM38, ENPP2, REEP3, RAPH1, S100A11, LINGO1, ITGA8, PPP1R12A, NAP1L3, PTPRK, YPEL2, SYNE1, SLFN5, NAB2, ASPA, ATP5F1E, NRGN, SDCBP, ALDH1A1, OSBPL1A, WT1, PTGER3, DOK6, TRPM3, SNTG1, PDLIM1, ANKRD50, CLIC1, HTR2B, C1orf54, CSNK1A1, ZHX1, RASL12, SSPN, CLINT1, SMIM30, ITM2C, FTH1, PABIR1, FNBP1L, EGFL7, HIPK2, LPL, GPC1, SCARB2, CD63, TLE1, TAX1BP1, CRISPLD1, IFITM1, TMEM204, LMO4, LUC7L3, LAMC1, ATP10D, VAPA, SNAI2, KRT18, SCML1, SEMA5B, BBX, CAMK1G, GOLIM4, RGS5, TSC22D4, AP2S1, TENT5A, BCAR3, PTP4A3, COL4A1, FAM89A, CA10, KLHL24, DUSP1, KLHDC8B, KLF2, CITED2, SPRY1, CDC42BPA, APOE, ARHGEF17, NDUFB5, HLF, COXFA4L2, SLITRK1, PCDH9, CNIH1, AMOTL1, GRAMD2B, HS3ST3B1, HOPX, RBMS1, BTBD3, TRIM9, TNS2, SPCS3, CCN4, NUDT4, RGS16, DIPK2A, ZBTB46, PHF14, ITGB1, FAM110B, LRRC4C, IL1RAPL1, BCHE, ID3, MCAM, EMCN, S1PR3, MEF2C, LGALS3, ARPC2, GUCY1B1, F2R, CHD4, GNG11, LOXL1, TBC1D1, GLS, VAMP5, LIMD2, CREM, TNNI1, SVOPL, AP3M2, TPT1, ARHGDIB, HBP1, GNAS, PFN2, PDE3A, IGFBP6, TINAGL1, MICU3, EVA1B, IFITM2, UNC5B, ABTB1, ATRX, CD164, CD55, IRF2, TCEAL9, SERPINH1, SLA, STK17B, PNRC1, JAK1, AP3S1, TMEM59, ACTR3, GPRC5C, UACA, HES4, VASN, PDK4, IFITM3, REPS1, TMSB4X, ACTG1, HMBOX1, FLT1, PCMTD1, EFNB2, RHOBTB1, GSN, CRTAC1, MAGI2, PDE1B, BTG1, RHOC, ABCC9, IL6ST, COL21A1, THY1, KCNIP4, CAV1, ECH1, TBX2, NUDT9, IGFBP4, MGST2, HS3ST3A1, TXNIP, ZNF641, UBE2E2, SH2D3C, FAM241A, PLEKHH3, SMARCA1, EGLN3, AKAP12, LAMB2, ADGRF5, MGST3, PDGFRB, SPON2, C21orf91, CHODL, LMO7, SLC35F1, ABI2, DGKH, CYBA, SEMA6D, PALMD, GATA3, KCNE4, PLVAP, SLC8A1, CPNE3, PIEZO2, ABRACL, C11orf96, MYO1E, MECOM, CHST2, DUSP2, HSPA6, USP53, MAPT, ADGRL2, MYL12A, TNFRSF21, SNRK, SERINC3, PLPPR5, PTEN, FERMT2, CELF2, FCGRT, ID4, NDFIP1, ZFAND5, ROCK2, CLDND1, RAPGEF5, UBA2, AFAP1L2, MAP4K4, FAM107B, TMEM200A, PGF, POSTN, PHLDA1, DNPEP, ERP29, SLC40A1, TSC22D1, TUSC1, EDNRA, NPC2, TLN1, ACADVL, CYSLTR1, NPTN, PRSS23, SUCNR1, HLA-E, ADAM12, GJA5, PRKG1, OAZ2, GPRIN3, IDS, HDAC1, FKBP1B, CALD1, CTHRC1, BMP5, MGP, ITGA1, CAT, SPRED1, H1-0, CYSTM1, EIF4A2, RAB22A, WDR86, RBFOX2, COL4A2, PTPN12, CD248, YWHAB, TMEM47, PPARG, MT2A, UBE2E1, GNAI1, EBF1, PHTF2, NR2F1, FKBP1A, FNIP2, SHMT2, PFN1, PRKAR1A, EPAS1, GSTK1, TMC6, MTSS1, PLXND1, NR3C1, ANXA1, ARPC5, PTGER4, PDGFB, MYL12B, CNTN3, IRAG1, ZFHX3, SLC26A7, ERGIC2, ZEB2, FARP1, NOTCH3, AGTR1, PCDHB2, LGALS3BP, ADGRA2, SULF1, B2M, DTNA, PLCL1, LIMA1, SMIM3, ATP1B2, ATP1B1, PCOLCE, REN, RBPMS, CXXC5, TNFRSF1A, HRC, LAPTM4A, TMEM74B, SPARC, ALDH7A1, VGLL4, ESAM, SLITRK4, HIGD2A, BGN, PDE1A, NFAT5, TBX3, CSNK1E, CDK14, ARID5B, FBLIM1, TFPI, STAT2, STX18, AGRN, MYO1B, ATP13A3, A2M, SNAP25, HSPA1B, ARF5, ISYNA1, RFTN1, SLC25A5, CMTM7, NPY1R, LHFPL6, MAML2, PTPRR, DST, LMNA, IL3RA, EPHA3, ADCY6, PEAK1

Column: 41536_2022_237_MOESM15_ESM.xlsx-Smooth_muscle_cells-gene
Caption: of the mesenchymal cells in our kidney organoids, we performed unsupervised subclustering of the 574**8**  Supplementary data 8
Genes (510): FBN1, UACA, LGMN, CAP2, FILIP1, ANXA1, LPP, CALM1, MANF, BMP4, SERPINE1, GLIPR2, TMEM165, PLOD2, VCP, TGFB1I1, CD55, ISOC1, ARF4, FSTL3, SLC29A1, VASP, SPARC, TIMP2, OPTN, PRDM6, CRYAB, TMED9, BGN, IL6ST, RTN4, SLMAP, PDZRN4, HSPA5, JUP, GDF7, PFN1, SERF2, FLNA, CHPF, DPYSL3, S100A11, TGFB1, RAB2A, SERPINH1, GAPDH, CCNYL1, ADM, DEGS1, MAP4, CSRP2, CFL1, MCAM, TPM1, ENO1, GSN, DLC1, FHL3, C1orf122, CAVIN3, YIF1A, SH3GLB1, TPM3, AKAP12, PTTG1IP, METRNL, CITED2, SOD3, GADD45B, TSPAN2, PPP1R3C, PCDH10, ACTN1, GLS, SELENOM, ELOVL1, SDC2, HLA-C, PDLIM2, ADAMTS5, HES4, INHBA, IGFBP3, AOPEP, PDLIM7, SNX18, KLF6, ARMCX2, MICAL2, UPP1, P4HA1, C12orf75, SLC16A3, FDPS, SELENOS, ENAH, ATP2B1, PPP1R14B, TSPO, CORO1C, ARLN, MT1E, PPIB, CRIP2, RDH10, LRRC32, ZNF804A, UCHL1, NHERF2, TIMP1, CD151, MYH11, RGS5, ACBD3, LGI1, CBLN2, IDI1, DDX21, ARHGDIA, MAP1B, NEK6, ITPRID2, KLF2, WDR1, DYNLT3, CAV2, TM7SF2, CD99, SEC61G, JAG1, GNG12, COTL1, PLS3, PRSS23, PDLIM3, GNAI2, FN1, MYL12A, P4HB, PGAM1, COL4A2, SBDS, LTBP1, FSTL1, STX12, YBX3, BCAR1, FLNB, RAB32, PSMA7, CTSZ, RAC1, TES, STK38L, TPM2, NECTIN2, CAVIN1, FAM50A, IDS, TMSB10, ARPC2, PKIG, SYNPO, ITGA5, TNC, ADAM19, PDGFA, CCN1, MT2A, PFDN1, MBNL1, PDGFC, ANXA6, RPL36AL, HSPA2, MAP1LC3A, KRT18, COXFA4L2, PARVA, OAZ1, OCIAD2, APOE, THBS1, SEC23A, CRMP1, GUCY1B1, SH3BGR, MVD, VMP1, MYADM, MYH10, TAGLN, HACD1, SERP1, ITGA4, FOXC1, CSRP1, FABP3, SPSB1, PHLDA2, RBPMS, RGS4, CALU, TINAGL1, LIMS2, SUCNR1, LOXL1, NOTCH3, ANXA7, MAP1LC3B, ANXA5, SPP1, F2R, ARMCX3, IGFBP2, HSPB1, COPZ2, MSN, ARPC4, RNH1, ACTR3, LOXL2, COL1A1, CRIM1, RCSD1, LMCD1, RPS27L, FLT1, ZYX, CDK14, RFTN1, SYNPO2, TM4SF1, EHD2, C11orf96, DSP, TLN1, DESI2, FHL2, TUBB6, FILIP1L, RSU1, LRP10, GLRX2, CTHRC1, DSTN, MTCH1, RRAS, DAPP1, ARPC5, VASN, OLFML2B, GSTP1, PGM3, MSMO1, ACTC1, CYB5R3, CNN2, IQGAP1, ACTA2, TRAF5, C5orf24, FDFT1, CAP1, NNMT, SELENOW, CSTB, NEXN, MGAT4C, SHC1, MYO1C, PFN2, TNMD, SEMA5A, GPR37, GATA3, HTRA1, ACTN4, ARHGDIB, RAB33A, TGFBR1, ANKRD1, PRSS35, S100A6, PDLIM1, ISG15, MYL9, NUAK1, LMOD1, ADRM1, COL5A1, TMSB4X, AP2M1, SPECC1, CD63, CNN1, EDN1, KCNMB1, ARF1, TAGLN2, SRM, ADGRG6, RAP1B, PLXDC1, NANS, PHLDB2, EFEMP2, ACTB, TPM4, CD9, PPP1R12A, MLLT11, RAB31, MYL12B, IFITM2, CAV1, IGFBP7, PDIA4, FBLIM1, DPH3, PLN, MYOF, HBEGF, ARID5B, RNF7, ILK, PFKP, LMNA, MYLK, IFITM3, MSRB3, NDRG1, SH3BGRL3, NIBAN1, ITGAV, KIF5B, KDELR2, EXT1, ATP5MK, DBI, PGK1, CLIC1, CREB3, TUBA1A, CTTN, TXNL4A, MGP, CAPZB, FOXC2, WFDC1, NES, JUNB, LDHA, CXCL12, ITGA1, RAI14, SLC25A1, CDC42EP1, PLP2, SLC26A7, POMP, S100A10, EIF1, CEBPD, ACTG2, LUM, POLR2L, SC5D, FAM177A1, PEA15, SEMA5B, FABP5, FADS3, DKK3, LMO7, POSTN, LMAN1, ANOS1, SERPINB6, ARPC3, GSTT2B, PDLIM5, IL32, PXDC1, RAB5C, ANXA2, PALLD, H2AJ, XBP1, GADD45GIP1, CNN3, ERRFI1, SLC25A4, ADAMTS16, IKBIP, S1PR5, SLC2A1, GUK1, THY1, COL12A1, GLIPR1, HCFC1R1, ATP6V0E1, DDAH1, CANX, TUBB2A, ACAT2, IER3, MXRA7, EIF4EBP1, YWHAH, DAPK3, APLP2, CCDC107, PPP1R14A, DMD, TNFRSF12A, NLRP1, TCIM, COL4A1, CCN2, FERMT2, RHOB, KRT8, HERPUD1, TFPI2, LASP1, OST4, SULF1, FIBIN, EFNB2, PDIA6, HSP90B1, NEK7, SEC61B, GDF15, CPNE8, ITGA11, MAML2, RABAC1, FKBP1A, RPN2, FOXP1, OSBPL9, TXNDC17, CAPG, PAWR, LASP1NB, COL5A2, TMEM88, FAM114A1, YIPF5, CAPNS1, ELN, COL8A1, CDKN2B, APELA, HMGCS1, CLIC4, SYDE1, MYDGF, LIMS1, BACH1, RCN1, C1orf198, VCL, VIM, MTHFD2, RGS3, LGALS1, ST6GAL2, RHOC, FBLN5, MYL6, CIB1, CALD1, PHLDA3, CD59, CES1, LIMA1, ITGB1, RCAN1, MGST3, MYL4, RCN3, MYH9, YWHAZ, TGM2, REXO2, IRAG1, PKM, KDELR3, PPIC, CDK2AP2, PMP22, CYBRD1, BNIP3, FOXS1, LOX, SERPINE2, ENG, TFPI, DHCR7, COL11A1, GMDS, SQLE, ARSJ, FHL1, RHOA, SBSPON

Column: 41536_2022_237_MOESM15_ESM.xlsx-Mesenchymal_progenitors-gene
Caption: of the mesenchymal cells in our kidney organoids, we performed unsupervised subclustering of the 574**8**  Supplementary data 8
Genes (168): TENM3, HOXD9, ID2, TIMM13, BOC, RPS8, RPS10, CHD3, BCL11A, OGN, SYT1, EEF1D, ALCAM, ROBO1, PRRX2, NME4, RPL10, MDK, EIF3F, MME, RFLNA, GAS2, ABCA5, UBXN1, IFI44L, CRABP1, KCTD12, DKK1, LIX1, DHRS3, MAB21L2, RPS19, RPL18, IRX3, C12orf57, OLFM2, ATP5MG, TMEM119, PAFAH1B3, COL13A1, RPL11, PRRX1, RPS14, MPPED2, DNM1, PARM1, TCF12, RACK1, RPL28, CCND2, TRIL, CRABP2, RPS13, RPL19, ZNF462, RPS3, MYL6B, PCP4, AIF1, SERPINF1, NAV3, HNRNPA1L3, ADGRL3, IL11RA, RPS4X, RPL32, EPHA4, HNRNPDL, NCAM2, RPL13A, PFDN5, CTSC, LGALS1, RPS12, LDB2, UBE2E3, RPS11, RARG, TBX3, SOX11, NPHS2, RPS23, EMP3, RPL18A, SIX1, HOXD11, RPS9, CLMP, FLRT2, OLFML3, RPL30, RPL26, EFNA5, CPE, PDGFRA, SNCAIP, CXCL14, NDUFA11, KCNG1, PTH1R, MDFI, AFF3, RPL29, SH3BGRL3, SPARCL1, LRRC75A, VIM, NOVA1, RPS21, EYA1, NACA, RPL35A, LUM, TWIST1, PDZRN4, OAF, PIK3R3, MAB21L1, RBMS3, SOX6, CD24, IGF1, PRSS12, SEMA3A, RPS16, HMCN1, SERINC2, PCOLCE, DACT3, THSD7A, BNC2, LIMCH1, TKT, CIRBP, ZFHX4, SETBP1, RPS15, RPS5, RPL27A, HOXA10, RAB34, UBA52, EIF3G, PTX3, CDC42EP5, PLCG2, HMGA2, CTSK, RPL22, COL9A2, ID1, NOP53, SNAI2, HOXD10, HNRNPA1, ZNF428, AUTS2, RPS15A, IFI44, RPS27A, SFRP2, EYA4, LEF1, ZEB1, KIFAP3, HINT1, COL26A1, ASXL3

Column: 41536_2022_237_MOESM15_ESM.xlsx-Chondrocyte-like_cells-gene
Caption: of the mesenchymal cells in our kidney organoids, we performed unsupervised subclustering of the 574**8**  Supplementary data 8
Genes (214): RPS14, RPS8, RPL28, LIMCH1, OAF, C16orf89, RPL24, RPL11, RPS11, NHP2, RPL18A, SOX6, SSR3, RPS26, KLF5, PAFAH1B3, RPL19, CA2, RPS23, MIA, ATP1A2, LSM7, RPS16, RPL29, YPEL2, NME1, RPS5, RPL7A, FTL, RPS2, CRABP1, S100A10, GJA1, LAMA4, DHRS3, AIF1L, RPS19, UQCRH, RPL21, HSD17B10, SETBP1, RPS3A, RPL34, CTSH, TOMM7, ITGA10, EPYC, RPL14, RPL15, MZT2A, GCNT1, PAPSS2, SCX, C1GALT1, SEMA3D, RPL13A, SFRP2, NACA, NFIX, UCHL1, RPL30, ERG, NOP53, RPL31, COL12A1, HMGA1, RPS21, RPL6, RPS9, RPL3, PRICKLE1, RPS24, RPL41, RPS18, ATP5MG, FGFRL1, COL11A1, JDP2, RPL18, COL9A1, SRSF3, FAU, DNAJB1, RPL26, MRPS15, RPS4X, ITM2A, C12orf57, UBA52, SH3BGRL3, CPE, OGN, COL8A2, SOX5, DMKN, PSMG1, FIBIN, PTN, RPL35A, MATN4, DCTPP1, NDRG2, ENHO, RPL8, RPL7, FOXD1, TSPO, RHOJ, RPL22, RARG, RPL10, RPLP1, COL9A2, SPHK1, RPS25, BOC, SORBS1, RPS28, MEOX2, BMP5, SNRPE, RPL32, POMC, COL2A1, C1QTNF3, PCOLCE2, ZFHX4, PDLIM4, RPL27A, RPS15, GADD45B, NDUFA10, RPLP0, RPL37, LDHB, TIMM13, COL9A3, RHOD, PHB2, RPS15A, RPL10A, PMP22, RPS12, CRISPLD1, RPL12, RPL13, EIF3F, CDC42EP3, WWP2, COL11A2, GAS2, RFLNA, PSMB5, SEMA3E, KCNMA1, MAB21L2, MPPED2, NFATC2, RPL5, TNNC1, FBXO2, RNF175, CCND1, ACSF2, PNKD, RPS13, ZIC1, RPL36, ECRG4, HSP90AB1, RPL35, CNMD, HAPLN3, CFH, PFDN5, SORBS2, EIF3K, RPS10, EEF1D, RACK1, RPS20, MECOM, RPS3, SNRPD2, SLC1A3, RPS27A, TPT1, HINT1, RPS27, HAPLN1, WFDC2, USH1C, RGS3, PCDH19, HNRNPA1L3, RPL36A, MZT2B, SRGAP1, CLTA, FXYD1, EBF2, TSPAN4, PRDX1, PYCARD, RPLP2, RPS7, CAPN6, EEF1B2, S100B, RPSA, ST8SIA6, SOX9, EMP3, S100A6
